Gene lists read by software from the paper's tables and supplementary files (Rummagene). Names were converted to human gene symbols, whatever the organism studied; row order is not kept.

Genes (7): ADAMTS9 ADGRL3 CYP1A1 ETV1 KRT6A OSTN RTN1
Column: ijms-25-05824.nxml-Table_1-Gene_Symbol

Paper: PMC11172042
